Gene lists read by software from the paper's tables and supplementary files (Rummagene). Names were converted to human gene symbols, whatever the organism studied; row order is not kept.

Genes (18): C5, TWF1, F10, C9, C12orf57, PLEKHM1, BAG6, NDUFA2, SEMA4D, CLIC1, C6, F5, C6orf47, PRB3, C3, MSH5, F3, ATP5PF
Column: mmc1.pdf-1-Position; mmc2.pdf-4-Position

Paper: PMC13524613
